Source: Rummagene, which extracts columns of genes from supplementary tables. Genes are given as human symbols even where the study used another organism, and not in the table's order.

Genes (14): CAMK2B, PLCG1, PIK3R1, AKT1, TNF, GSK3B, CREB1, FOS, IKBKG, NFKB1, JUN, EP300, RELA, EGFR
Column: 13020_2020_Article_302.nxml--Gene
Caption: primary effects. Detailed information of the top 10% of targets is shown in Table **5**  Top 10% of NED targetsPTGS2IGF1RVEGFASTAT1METCDK6MMP9RXRAHDAC1CYP3A4SLC2A1PTK2MAOAMAOB

Genes (14): STAT1, PTK2, SLC2A1, HDAC1, MMP9, VEGFA, PTGS2, IGF1R, MAOA, RXRA, MAOB, MET, CYP3A4, CDK6
Column: 13020_2020_Article_302.nxml--Gene_1
Caption: primary effects. Detailed information of the top 10% of targets is shown in Table **5**  Top 10% of NED targetsPTGS2IGF1RVEGFASTAT1METCDK6MMP9RXRAHDAC1CYP3A4SLC2A1PTK2MAOAMAOB

Paper: PMC7075005
